Paper: PMC10754720
Gene lists read by software from the paper's tables and supplementary files (Rummagene). Names were converted to human gene symbols, whatever the organism studied; row order is not kept.

Column: 12031_2023_2122_MOESM1_ESM.docx-0-ABCA2
Caption: of 431 overlapping DEGs from the three datasets were identified (Fig. 1; Supplement Table **S1**)  Supplementary file1 (DOCX 57 KB)
Genes (30): ABCA7, ACADVL, ACAT2, ACTN4, ACTR10, ACVR2B, ADAR, AGPS, AGTRAP, AIF1, AIRE, AK2, AKAP13, AKAP7, AKR1C4, ANAPC10, ANKRA2, ANKRD13D, ANKS1A, AOC2, APH1B, APIP, ARHGAP4, ARHGAP9, ARHGEF11, ARMCX6, ARPC3, ASNSD1, ATG16L2, ATP2A2

Column: 12031_2023_2122_MOESM1_ESM.docx-0-ATP5F1
Caption: of 431 overlapping DEGs from the three datasets were identified (Fig. 1; Supplement Table **S1**)  Supplementary file1 (DOCX 57 KB)
Genes (30): ATP5IF1, ATP5MF, ATP5MG, ATP5MJ, ATP5PF, ATP5PO, ATP6AP1, ATP6V1D, ATP6V1E1, ATXN1, BCCIP, BEX2, BEX4, BICD2, BLZF1, BNIPL, BOLA3, BRPF1, BSDC1, BTBD10, C11orf58, C1QBP, C1orf162, CALM2, CARD8, CFAP418, CFAP68, RAB5IF, TRAPPC14, VSIR

Column: 12031_2023_2122_MOESM1_ESM.docx-0-CASP4
Caption: of 431 overlapping DEGs from the three datasets were identified (Fig. 1; Supplement Table **S1**)  Supplementary file1 (DOCX 57 KB)
Genes (30): CBX7, CCDC34, CCM2, CCND3, CCT2, CD14, CD68, CD83, CDAN1, CDK5R1, CEBPB, CEBPD, CEBPZ, CETN2, CETN3, CFDP1, CFLAR, CHD2, CHMP5, CISD1, CLCN7, CLDN9, CNNM3, CNPY2, COASY, COMMD1, COMMD3, COMMD8, COPS4, WASHC3

Column: 12031_2023_2122_MOESM1_ESM.docx-0-COPS5
Caption: of 431 overlapping DEGs from the three datasets were identified (Fig. 1; Supplement Table **S1**)  Supplementary file1 (DOCX 57 KB)
Genes (30): COX6C, COX7A2, COX7B, CREBBP, CRISPLD2, CRYZL1, CSAD, CSF2RA, CSF3R, CSNK1G2, CTNNA1, CUX1, CWC15, DAPP1, DBI, DCLRE1C, DCTN1, DCTN6, DCUN1D5, DDX1, DEF8, DENND4B, DENR, DGAT1, DGKD, DHX16, DISC1, DNAJA2, DNAJC7, MIA2

Column: 12031_2023_2122_MOESM1_ESM.docx-0-DPAGT1
Caption: of 431 overlapping DEGs from the three datasets were identified (Fig. 1; Supplement Table **S1**)  Supplementary file1 (DOCX 57 KB)
Genes (30): DPM1, DPY30, DRG1, DTWD2, DYNC1H1, DYNLT3, EBNA1BP2, EEF1D, EEF1E1, EFHD2, EIF3E, EIF3M, ELMO2, EMG1, ENY2, ERH, ESD, EXOSC9, FAM107B, FASTK, FASTKD2, FCER2, FES, FGD3, FGR, FHOD1, FRG1, FXR1, GAPDH, GAS7

Column: 12031_2023_2122_MOESM1_ESM.docx-0-GATAD2A
Caption: of 431 overlapping DEGs from the three datasets were identified (Fig. 1; Supplement Table **S1**)  Supplementary file1 (DOCX 57 KB)
Genes (30): GDPD3, GGA3, GIMAP7, GLRX3, GMFG, GNL3, GRN, GTF2A2, GTF2B, GTF2H5, H2AZ1, HIGD1A, HINT1, HLA-A, HMGB2, HNMT, HSP90AA1, ICAM3, ID3, IGBP1, IGF2R, IL10, IL18, ILF2, ING3, ISY1, ITGA5, ITGAX, ITGB2, KCNH3

Column: 12031_2023_2122_MOESM1_ESM.docx-0-KIAA0556
Caption: of 431 overlapping DEGs from the three datasets were identified (Fig. 1; Supplement Table **S1**)  Supplementary file1 (DOCX 57 KB)
Genes (30): KIF1B, KLF2, KLF6, KRCC1, LARP7, LATS2, LCAT, LDHB, LILRA2, LILRB1, LILRB3, LPP, LRCH4, LSM14A, LSM3, LSM5, LTB4R, LYPLAL1, MAP3K6, MAST3, MCL1, MCM8, MED31, MICAL1, MKNK1, MLKL, MMP25, MRPL13, MRPL15, MRPL20

Column: 12031_2023_2122_MOESM1_ESM.docx-0-MRPL21
Caption: of 431 overlapping DEGs from the three datasets were identified (Fig. 1; Supplement Table **S1**)  Supplementary file1 (DOCX 57 KB)
Genes (30): COXFA4, MRPL3, MRPL32, MRPL35, MRPL39, MRPL42, MRPL50, MRPS21, MRPS22, MRPS28, MTCH1, MTIF2, MTMR3, MYADM, MYH9, MYL6, MYO9B, N4BP2, NBEAL2, NDE1, NDUFA1, NDUFA2, NDUFA6, NDUFB2, NDUFB3, NDUFB6, NDUFS4, NDUFS5, NDUFV2, NFKBIA

Column: 12031_2023_2122_MOESM1_ESM.docx-0-NGDN
Caption: of 431 overlapping DEGs from the three datasets were identified (Fig. 1; Supplement Table **S1**)  Supplementary file1 (DOCX 57 KB)
Genes (30): NME1, NPEPL1, NT5C2, NUBPL, NXF1, OCIAD1, OCIAD2, OPLAH, OSBPL2, PAK1IP1, PARP10, PARP4, PDCD10, PDCD2, PDE4C, PFDN1, PFDN5, PFKFB4, PHF23, PILRA, PKIA, PLCB2, PLOD1, PNPT1, POLR2A, POMP, PPA1, PPA2, PPFIA1, PPHLN1

Column: 12031_2023_2122_MOESM1_ESM.docx-0-PPM1M
Caption: of 431 overlapping DEGs from the three datasets were identified (Fig. 1; Supplement Table **S1**)  Supplementary file1 (DOCX 57 KB)
Genes (30): PPP1R14B, PRCP, PRDX1, PREX1, PRKAG1, PRMT1, PRPF18, PSD4, PSMA3, PSMA4, PSMA6, PSMB1, PSMB10, PSMC2, PSMC6, PSMD10, PSMD14, PSME1, PTPRE, PTRH2, PWP1, RAB37, RAB40C, RAD51C, RAN, RARS1, RBM34, RBM6, RDH14, REC8

Column: 12031_2023_2122_MOESM1_ESM.docx-0-RFESD
Caption: of 431 overlapping DEGs from the three datasets were identified (Fig. 1; Supplement Table **S1**)  Supplementary file1 (DOCX 57 KB)
Genes (29): RGL2, RHBDF2, RIT1, RPA3, RPAP3, RPL11, RPL32, RPL34, RPL4, RPL41, RPL6, RPS14, RPS17, RPS24, RPS6, RTN1, RWDD1, S100A10, SAFB2, SCAP, SCFD1, SCRIB, SEC11A, SEC11C, SEC61A1, SELPLG, SEMA4B, SH2D1A, SIN3B

Column: 12031_2023_2122_MOESM1_ESM.docx-0-SIRT2
Caption: of 431 overlapping DEGs from the three datasets were identified (Fig. 1; Supplement Table **S1**)  Supplementary file1 (DOCX 57 KB)
Genes (30): SLC11A1, SLC15A4, SLC16A3, SLC26A6, SLC26A8, SLC44A2, SNRPB2, SNRPN, SNURF, SP1, SPAG7, SPEN, SRP19, SRRM2, SS18, SSB, SSBP1, STAB1, STAT1, STAT2, SUB1, SWAP70, SYF2, SYNGR1, TAF1C, TAP1, TAPBP, TATDN1, TAX1BP1, WHR1

Column: 12031_2023_2122_MOESM1_ESM.docx-0-TBC1D2
Caption: of 431 overlapping DEGs from the three datasets were identified (Fig. 1; Supplement Table **S1**)  Supplementary file1 (DOCX 57 KB)
Genes (30): ELOC, ODAD4, TBC1D20, TBC1D2B, TBCA, TCEAL4, TCEAL8, TCIRG1, THOC3, THOC7, THYN1, TIMM23, TLR2, TMEM126A, TMEM154, TMEM175, TMEM60, TNS3, TOMM20, TRAPPC4, TRERF1, TRIM21, TRIM56, TSPAN14, TSPO, TUBA1A, TUBA4A, TXN, TXNDC12, TXNDC17

Column: 12031_2023_2122_MOESM1_ESM.docx-0-TXNDC9
Caption: of 431 overlapping DEGs from the three datasets were identified (Fig. 1; Supplement Table **S1**)  Supplementary file1 (DOCX 57 KB)
Genes (27): SKIC8, UBE2T, UBE2V2, UBL5, UGP2, UNC93B1, UQCRB, UQCRC2, UQCRH, UQCRQ, USP32, VBP1, VCAN, VCL, VRK1, WAS, WDFY2, YIF1B, ZBTB16, ZC3H15, ZC3H3, ZCCHC17, ZNF319, ZNF430, ZNF493, ZNF766, ZNHIT3

Column: 12031_2023_2122_MOESM1_ESM.docx-1-Gene
Caption: of 431 overlapping DEGs from the three datasets were identified (Fig. 1; Supplement Table **S1**)  Supplementary file1 (DOCX 57 KB)
Genes (32): APC, AXIN1, AXIN2, DAAM1, DACT1, DISC1, DVL2, FZD1, FZD10, FZD3, FZD6, FZD8, LATS2, LEF1, LRP5, LRP6, SKIC8, TCF12, TCF3, TCF4, TCF7, TCF7L2, TLR2, WNT10B, WNT11, WNT16, WNT2B, WNT7A, WNT8A, WNT8B, WNT9A, WNT9B

Column: 12031_2023_2122_MOESM1_ESM.docx-2-Gene
Caption: of 431 overlapping DEGs from the three datasets were identified (Fig. 1; Supplement Table **S1**)  Supplementary file1 (DOCX 57 KB)
Genes (18): APC, AXIN1, AXIN2, DACT1, DISC1, DVL2, LATS2, LRP5, LRP6, TCF12, TCF3, TCF7, WNT16, WNT7A, WNT8A, WNT8B, WNT9A, WNT9B
